Paper: PMC4734150
Gene lists read by software from the paper's tables and supplementary files (Rummagene). Names were converted to human gene symbols, whatever the organism studied; row order is not kept.

Column: mv-v22-40.nxml--Gene_symbol
Caption: change in gene expression and the occurrence of altered RNA splicing. Table 8 and **Table 9**  Splicing events correlated to downregulated genesFGD3CDH5CASP1C3RDH10NEO1CDH11PCTPSP110NIPSNAP1BCAS1GABRPSYCE1LPROM1BRAFSIAEVIPR1BAZ2B
Genes (16): ABCA4, CDH5, CFI, CLEC7A, DHRS3, FGD3, IGFBP5, IGFL1, INSL4, PCSK9, PLAAT4, PNN, RPS24, SLC1A3, UBD, VGLL1

Column: mv-v22-40.nxml--Gene
Genes (17): BUB1, EPG5, EPRS1, ERO1A, IFT140, ITGA6, LAMC1, MALT1, MARK3, MIGA1, MYO1E, NEDD9, NPAS2, PRKDC, RDX, RPS5, SNRNP200

Column: mv-v22-40.nxml--Genes
Genes (18): BAZ2B, BCAS1, BRAF, C3, CASP1, CDH11, CDH5, FGD3, GABRP, NEO1, NIPSNAP1, PCTP, PROM1, RDH10, SIAE, SP110, SYCE1L, VIPR1
